Paper: PMC12572219 (part 3 of 3)
Source: Rummagene, which extracts columns of genes from supplementary tables. Genes are given as human symbols even where the study used another organism, and not in the table's order.

Column: 41598_2025_21754_MOESM3_ESM.xlsx-Table_S10-Unnamed_2; 41598_2025_21754_MOESM3_ESM.xlsx-Table_S10-Unnamed_5
Genes (712): HLA-DQA1, JAK1, S100A5, ENDOU, SCGB3A1, RFXAP, SEMA3G, CANX, HSPA8, LYZ, TMPRSS6, IKBKB, ITGAL, PRDX2, IL1R2, CX3CR1, WFDC2, NDRG1, NRG1, NR4A2, UTS2, LEFTY1, IFI30, LGR4, IFNG, CD79A, JAG2, TGFA, HLA-DMB, CCR7, CR2, ACVR1C, PSMB8, TNFRSF17, GDF7, ROBO3, BMP1, CLEC11A, CD70, GHRL, FABP6, INSR, TRPC4AP, S100A13, LGR6, PDGFRB, CSRP1, NR1I2, HLA-DMA, PLXNA2, PAK6, EIF2AK2, C3AR1, INHBB, FGR, CXCR2, SLC29A3, CXCL16, CCL25, NFKBIE, TNFSF10, TNFRSF18, LCN2, PIK3R1, TNFRSF10A, IL17D, AKT3, CD74, CD81, RABEP1, RARG, ACO1, ACVRL1, RNASEL, MAP3K8, MMP9, S1PR1, GLP1R, PSMD7, GNAI1, MIF, PF4, GMFB, RASGRP1, CXCL3, ISG20, VEGFB, NFYC, BMP3, TNFRSF13C, HSPA1B, TNFRSF11A, NFAT5, PTAFR, PAK2, LRSAM1, PRDX1, NEDD4, HLA-DPB1, LTBP2, NRG4, ADRB2, PML, CASP3, CRIM1, STAB2, PSMD4, MUC4, PI3, S100P, GDF10, FGF11, TYK2, AGRP, CD79B, MDK, SH2D1B, MAPK8, GMFG, PNOC, VEGFA, SEMA3C, TNFSF4, TLR4, TNFRSF21, FGF22, CHUK, FGFR2, CIITA, PDF, LCP2, DES, AIMP1, LGMN, HLA-F, NR3C2, CCR6, LCNL1, NPFF, PIK3CD, PSPN, PSMC5, HLA-B, NPR3, CELA1, NR1H2, HLA-DPA1, FCER1G, IL12RB1, LTBP3, PSMD3, IFNAR2, FLT3LG, NPPA, NCK1, SPP1, AHNAK, PPARG, TNF, IL17RE, EBI3, HMOX1, PLXNB2, NFKBIB, TGFBR3, CXCR5, ACTA1, IFNGR1, PTGER2, HLA-E, JUN, ELAVL1, IRF7, TNFRSF13B, AGER, RAC1, NR1H3, TIE1, NFATC1, PDCD1, DCK, LTB, IL17B, THRB, PIK3R5, FLT3, CCR1, CCR4, CSF1, IL27, APOBEC3A, HDGF, LTF, S100A3, HFE, FASLG, ARRB1, GH1, PDK1, IL27RA, ZYX, S100A11, CD3E, CACYBP, TNFRSF9, THRA, IL10, OSMR, RORC, HLA-DOB, TGFB2, BMP8A, ADIPOR1, AZU1, HLA-G, XCL1, TNFRSF1B, S100A6, LCK, OLR1, MICA, SH3BP2, CD4, HTR3A, VIM, NRP1, OSGIN1, SFTPD, RAC3, HCK, FGFR4, TK2, MICB, VIPR1, MC1R, NFATC4, PRLR, PGF, BACH2, SOS2, CSF1R, IL10RA, IL12A, HDAC1, TFR2, FCGRT, NOS2, LMBR1, SHC2, RXRA, TNFRSF25, PDGFB, TANK, PLXND1, HLA-DRB1, FGF17, PDGFRA, TNFRSF19, MANF, TGFBR2, FGFR1, IL24, TRAF3, LTBR, TGFBR1, TNFRSF4, CMTM5, IL31RA, CCL4L1, ICAM2, SLC11A1, APOBEC3G, FCGR3A, BMP6, LEP, FPR2, LTA, CCR9, IKBKE, CTSG, LCN10, PPP3CA, LEAP2, CXCL9, AKT2, CMTM6, CMKLR1, EPOR, NRP2, CCR5, GPR17, CD72, TBK1, FLT1, SDC1, LTBP1, IL17RC, RXRB, ELANE, PPARD, CXCR6, ROBO1, PRKCA, BMPR1A, ERAP1, APOD, ENG, ANGPTL4, SEMA3B, IL15RA, VIPR2, TNFSF14, RIGI, S100Z, CD8A, PTK2B, SEMA6A, CLDN4, OXTR, HSP90AA1, BCL3, TNFAIP3, SDC4, CD320, PTPRC, NR4A3, RELB, PTGS2, CXCL2, CRLF1, MCHR1, AEN, S100A10, PPBP, C5AR1, DHX58, LTB4R, NFATC2, VEGFC, CD244, CORT, CBLB, ZC3HAV1, TNFRSF1A, CCR3, TNFSF13B, BMP8B, CXCL1, RARA, GREM2, RHOA, CD86, IGF1R, TNFRSF12A, CAT, VTN, NAMPT, PAK4, PTGER4, IFITM1, ADAR, IL17C, NR1D1, ANGPT4, PAK1, DEFA4, RORA, DUOX1, NCR1, PGLYRP1, TLR2, ANXA6, RAF1, IRF5, GNLY, F2RL1, PPIA, ARG2, FAS, NODAL, PLSCR1, SYK, VCAM1, CTSB, GBP2, CSF3R, IL18R1, PSMC1, IL32, ACTG1, LCN8, IL17RA, TNFSF8, CD1D, NR4A1, TRIM27, KRAS, MX2, LYN, UBR1, NR1D2, MAP2K2, ZAP70, THBS1, OAS1, NFKBIA, LAT, IL5RA, EDN3, FLT4, STAT3, IL6, IGF1, S100A1, LTBP4, SEMA7A, ACVR2A, KLRK1, S100A2, LRP1, OGFR, FABP3, APOM, GIPR, MX1, HSP90AB1, TOR2A, BCL10, SOS1, ESRRA, IL34, PDGFC, A2M, C3, BPI, VAV3, KL, TG, CALCRL, LCN12, IL7R, SEMA4G, PLXNC1, CMTM7, NCR3, PRL, NCK2, TNFSF11, S100A9, S100B, INPP5D, IL1B, PRKCQ, BMPR2, IL11RA, IL2RA, CCR8, IL18, CDC42, SEMA4B, NOD1, PSMD13, MALT1, CHGA, HLA-DRA, PSMD1, LIMS1, OASL, SEMA6B, TAP1, TEC, PIK3CA, KLRC1, GRN, AMH, ANGPT1, MAP2K1, NFKBIZ, HLA-DRB5, TGFB1, CXCL5, RFXANK, IGF2R, S100A12, PTGDR2, PF4V1, IL36A, FAM3D, PPP3CC, INSL3, CHIT1, TXK, KLKB1, TNFRSF8, TRIM5, CD8B, PSMD5, FABP5, FGFRL1, MPO, ESM1, CTSS, NGFR, SCT, NLRX1, PROC, BMP4, HLA-DQB1, IFNGR2, PIK3R3, BIRC5, TAP2, AP3B1, FYN, SEMA5A, TAPBPL, CMTM3, IL16, AKT1, NR3C1, RBP7, GRAP2, RAC2, CCL5, XCR1, NEO1, ABCC4, UNC93B1, GZMB, FGF2, SEMA6C, CRHR2, TFRC, CCL3, HSPA5, MSR1, CSK, SDC3, HLA-A, PTH2R, TSHR, PSMD2, LMBR1L, XCL2, HSPA2, IL7, PTGFR, PLTP, PLXNA1, DAXX, MASP2, CCRL2, ISG15, UBXN1, SYTL1, TLR3, KCNH2, CCL23, PTGDR, TEK, F2R, SEMA3A, BRAF, INHBA, TNFSF9, HMGB1, CDK4, HLA-DQA2, FURIN, CXCR4, PDGFD, PSMC3, LANCL1, NFYA, CRABP2, MAPK1, SEMA4D, PLAU, MIA, IRF1, AQP9, IFNAR1, SEMA4F, IL1R1, TMSB10, CD209, SDC2, ESR1, MAPT, ULBP2, PRKCB, PGLYRP2, ORM2, PLAUR, SLC40A1, FPR1, CD1E, LEPR, IL10RB, IL23A, VAV2, HSPA1L, ADRM1, NCOR2, CMTM1, CD48, APOBEC3H, TNFSF13, GNRH2, COLEC12, EDN1, TCF7L2, JAK2, HGF, FAM3B, NR2F6, ITGB2, NOD2, SORT1, IL21R, CCL2, PPARA, RNASE2, HLA-DOA, POMC, IGF2, B2M, CCL4, CYSLTR2, CRLF3, CYLD, RBP5, ZC3HAV1L, CD40, CD1A, PLXNA4, TYMP, BMP2, NFKB1, ADM, PTGDS, SECTM1, PRKCG, SEMA4C, CCR10, PRF1, MAPK3, SLC22A17, ADRB1, FOS, IL6R, BLNK, MARCO, IL33R, CD3G, INHBE, KIR2DS4, NFATC3, CMTM2, CARD11, VDR, HLA-C, CTLA4, PRTN3, BST2, SOCS1, CHGB, PLCG2, CCL4L2, STAT1, OPRL1, GFAP, CXCR1, CNTF, CMTM8, ANGPTL6, MAP3K14, UMODL1, SEMA4A, PROK2, NFYB, EGF, PSMD6, TAPBP, NMB, CDH1, HRAS, CD14, IL4R, PTK2, PGRMC2, NENF, CD247, NR5A1, RASGRP3, CTF1, CETP, PLXNB1, GDF15, WFIKKN1, PPP3R1, SOCS3, HSPA6, IL20RB, JAG1, SRC, EED, TGFB3, CSF2RB, IREB2, GPHA2, IL2RB

Column: 41598_2025_21754_MOESM3_ESM.xlsx-Table_S10-Unnamed_4
Genes (701): MAPK1, IL17RA, SEMA4F, HLA-C, NCR3, CCR10, TNFSF13, RAC3, COLEC12, LCK, GDF7, TLR2, SOS2, LTBP3, TNFRSF21, IL7R, DCK, PPARA, AKT2, BMP8B, STAT1, HSPA2, RAC1, PPP3CC, CDC42, BMPR1A, ESRRA, TLR4, CD79B, CMKLR1, HRAS, ACVRL1, AIMP1, ANXA6, TEK, APOBEC3H, DEFA4, BST2, FABP5, PSMD2, INSR, FCGRT, NPPA, HLA-G, HSP90AB1, NFYC, CMTM2, TGFB3, VEGFC, MARCO, C5AR1, NDRG1, PRKCB, TGFBR2, PDGFD, PLSCR1, NFATC2, S100B, NGFR, CD86, NR5A1, CD1D, MAP3K14, CCR4, GMFG, IL21R, CLEC11A, LEAP2, BACH2, RFXANK, CCRL2, IFNAR2, ROBO1, TNFRSF17, AP3B1, NPFF, NRG4, LEFTY1, PTAFR, TNFRSF9, S100A11, PSMC1, NLRX1, IFNGR1, GREM2, PSPN, S100A1, GFAP, IL27, MUC4, ENDOU, HDGF, WFDC2, CD70, NR1H3, NCR1, NR4A2, PSMD6, CCR1, PI3, F2RL1, LTBP1, CACYBP, BMPR2, PSMB8, TNFSF8, PLXNC1, IL1R2, SORT1, CD8B, PLXNB2, VEGFA, VTN, HMOX1, THBS1, CTSG, NR1H2, SEMA6C, LGR4, S100A2, AKT3, TGFBR3, TXK, PTK2B, IL12A, MIA, CD40, VAV3, CD74, RAC2, ANGPTL4, CD79A, EPOR, CCR8, PLXNA2, HLA-DOB, ZC3HAV1, THRB, FABP6, LTF, ACTA1, CETP, TAP2, PSMD13, MAPK3, TGFB1, PPP3CA, UTS2, CR2, SOCS1, PDK1, TAP1, GIPR, HLA-DRB1, PSMC3, S100P, ANGPT4, S100A5, MICB, DES, FPR2, LRP1, CRLF3, NR1D1, IL10RA, TRPC4AP, IL2RA, NEDD4, CD14, BCL10, HLA-DQB1, PGF, CARD11, AQP9, PAK1, CD81, LCN10, TNFRSF10A, OXTR, EBI3, TNFRSF1A, SHC2, CD209, OSMR, LEPR, PTH2R, IL6, NFKBIZ, HSPA8, LTBP2, ANGPT1, TRIM27, SPP1, RBP7, GMFB, RIGI, ANGPTL6, IL23A, CSF1R, OAS1, ACTG1, FGF22, TOR2A, CSK, OASL, KL, LIMS1, ZYX, CD247, NODAL, HSPA1B, NFATC1, CMTM5, SEMA3A, CCR9, PIK3R1, CMTM8, UBR1, MAPK8, FGFR2, PGLYRP2, CRIM1, ZC3HAV1L, FGF17, TEC, SDC4, NFYA, MAP3K8, IRF7, RASGRP1, VIPR1, PIK3R3, GZMB, KCNH2, IL18R1, HLA-B, XCL1, IL18, SEMA7A, TANK, CXCL5, CIITA, SLC29A3, HTR3A, ROBO3, AKT1, PTGDR, TLR3, FYN, IL7, FAS, HDAC1, GNLY, NOD2, PIK3CA, CXCL16, TAPBPL, OLR1, TNFRSF12A, LTA, STAB2, PTK2, PROK2, EED, CRABP2, CMTM6, UBXN1, SEMA5A, RASGRP3, MPO, TNFRSF18, TNFSF9, CALCRL, ZAP70, TFRC, PDGFRB, NEO1, CXCL9, MMP9, IRF1, PF4V1, TSHR, HLA-E, IL10RB, C3, ACVR1C, S100A9, TNFSF4, CD1A, PSMD4, SEMA3G, PIK3R5, CMTM7, CTF1, ERAP1, ESR1, ADM, DAXX, ESM1, NRG1, CXCL1, PF4, B2M, FURIN, S100A12, PSMD1, TMSB10, PROC, IL5RA, RAF1, HLA-DRB5, CD244, IL1R1, CCL2, CXCR1, RFXAP, ARG2, CXCR5, PPARD, PTGDR2, CTSS, PLXNA4, CHGA, TNFSF10, TGFBR1, IL36A, IL31RA, NMB, CTSB, NFKBIA, LGR6, CTLA4, CRLF1, PDF, NFAT5, HMGB1, CXCL2, OPRL1, AEN, SCT, PRLR, PTPRC, LAT, JUN, IGF2R, CXCR2, TNFRSF19, KRAS, PSMC5, LTB4R, TYK2, RARA, SYTL1, NAMPT, CD3G, CAT, SOCS3, AGER, IGF1R, IREB2, PRKCQ, NFATC4, SEMA3C, CCR5, CHUK, CD48, TNFRSF25, ISG15, ARRB1, PDGFC, CHGB, CMTM3, GRN, WFIKKN1, SEMA4G, LMBR1L, TYMP, CD1E, IL16, BMP4, CORT, TNF, GNRH2, KIR2DS4, S100A3, IL17B, PRKCG, TRIM5, ADIPOR1, SH3BP2, IL34, GBP2, MANF, KLRC1, IL17RE, RORC, CANX, VAV2, HSPA5, NFKB1, UNC93B1, XCL2, INPP5D, FASLG, FGF2, TNFRSF13C, NR3C2, LTB, CSF3R, CSRP1, PIK3CD, AMH, NCK2, VEGFB, SOS1, HCK, PTGER2, NFATC3, HLA-DQA1, PTGDS, PRTN3, ISG20, APOD, INHBB, FAM3D, LYN, FLT3, PSMD7, PNOC, PRDX2, FGFR4, KLRK1, VIM, TNFRSF13B, RELB, CDK4, GNAI1, IL33R, PLXNB1, S100Z, CNTF, TG, CSF2RB, NRP1, HLA-DPB1, TNFSF11, FOS, TNFRSF8, SEMA4D, CDH1, CD320, HSPA6, BIRC5, IL17D, FPR1, NR2F6, SEMA4B, PPIA, PDCD1, INHBE, NR4A1, FLT1, RXRB, MAP2K2, GH1, BMP2, TFR2, PRDX1, SCGB3A1, AZU1, IL15RA, CASP3, HLA-DPA1, PLAU, POMC, TNFRSF4, GPHA2, LCN8, IFI30, FGFRL1, PLXNA1, ITGB2, IL6R, PPBP, FGFR1, BLNK, MDK, RNASEL, PLAUR, KLKB1, FCGR3A, PTGS2, JAG1, EDN1, EDN3, C3AR1, MIF, CXCR6, LYZ, JAG2, MCHR1, CCR7, TNFSF13B, NFYB, LCP2, CHIT1, PPARG, APOBEC3G, PTGER4, TNFRSF11A, NR1D2, PRF1, CD3E, FGF11, CYSLTR2, LGMN, CCR6, LRSAM1, HLA-DMB, TNFAIP3, SFTPD, SLC40A1, TMPRSS6, CCR3, IKBKB, TGFB2, BCL3, OGFR, ELAVL1, CMTM1, S100A10, HSPA1L, S100A6, SEMA6A, PLCG2, PAK2, RARG, RORA, RABEP1, IL17C, IL1B, GLP1R, IFNG, F2R, SRC, IL2RB, ABCC4, PLXND1, PLTP, XCR1, SDC3, CX3CR1, MX2, MC1R, APOM, LCNL1, PGLYRP1, TGFA, IFNAR1, INSL3, ORM2, TAPBP, IL32, SECTM1, PAK4, VIPR2, MASP2, ENG, TBK1, CYLD, PTGFR, BMP3, CLDN4, IL17RC, MICA, CBLB, JAK1, HLA-A, CRHR2, PDGFB, SYK, FAM3B, IL4R, ULBP2, HLA-DRA, LMBR1, LEP, INHBA, PSMD3, CXCL3, ITGAL, CXCR4, EGF, THRA, JAK2, LANCL1, LCN12, PGRMC2, ICAM2, GDF15, PDGFRA, IL10, ADAR, SEMA3B, NR4A3, BMP8A, FABP3, CD8A, RBP5, IGF2, NOD1, NR3C1, BPI, MAP2K1, IL27RA, MALT1, LCN2, TCF7L2, SDC1, PPP3R1, MSR1, OSGIN1, CD72, MX1, AGRP, TK2, S100A13, FLT3LG, FLT4, IFNGR2, NR1I2, AHNAK, RNASE2, IL11RA, ACVR2A, NCK1, SLC22A17, IL24, GRAP2, TIE1, NFKBIE, SEMA6B, IFITM1, VDR, RHOA, GHRL, NPR3, DUOX1, NENF, IL12RB1, LTBR, HLA-F, SLC11A1, ELANE, BRAF, TNFRSF1B, NRP2, PRKCA, HLA-DMA, A2M, UMODL1, STAT3, PML, IRF5, HLA-DQA2, BMP1, CCL25, PRL, DHX58, NFKBIB, EIF2AK2, HGF, BMP6, IL20RB, VCAM1, LTBP4, IGF1, SDC2, CELA1, ACO1, HLA-DOA, MAPT, TRAF3, SEMA4A, RXRA, NOS2, FCER1G, SH2D1B, TNFSF14, CD4, APOBEC3A, CSF1, ADRB1, GPR17, ADRB2, HSP90AA1, FGR, PSMD5, ADRM1, SEMA4C, S1PR1

Column: 41598_2025_21754_MOESM3_ESM.xlsx-Table_S11-Tables_S11_eQTLs-_pQTLs_SMR_Analysis_Results
Genes (407): FGFR2, CHIT1, GSK3B, CELA1, C5, TGFB3, MARCO, MANF, NODAL, MPL, NAMPT, PRTN3, IFNLR1, DCK, TNFRSF18, MAPK14, IL1R2, CXCL5, ARRB1, NR1D2, IL15, TNFRSF21, NCR3, NEO1, COLEC12, UTS2, CXCL10, SEMA5A, HBEGF, SHC1, RAC2, CSF3R, UTS2B, JUN, NCR1, GNAI1, RIGI, IL23R, TAPBPL, NFKB1, TFRC, FGF2, HSPA5, SEMA3C, CD247, PDCD1, FCGR3A, TGFB2, HSPA1L, CTLA4, NDRG1, C8G, IL7R, TBK1, SECTM1, HSP90AA1, ZAP70, RNASE2, PF4V1, LTB, IL16, LTBP4, KLKB1, MIF, PROC, FURIN, FGR, DHX58, KLRC3, IL12RB1, CHGB, INSR, RBP7, LANCL1, MX1, CD81, KIR3DL2, CANX, TGFBR3, AGRP, KIR3DL1, S100A9, CD244, IFNL1, CD3G, TNFSF14, RAF1, VEGFB, PTGS2, TNFRSF17, TLR3, ADM, MAPK3, TLR2, CBL, SEMA6A, HDGF, PPP3R1, BMP1, TNFSF8, IL21R, CRABP2, ENG, PLXND1, LILRB3, HLA-DQA2, GBP2, CTSG, IFNGR1, HLA-G, GRAP2, ROBO3, NRP1, IL27RA, ELANE, IL11RA, PTK2, EDN3, PLTP, IRF3, IL18R1, SEMA4A, AKT1, PDGFD, IL2RB, APOM, VCAM1, CDH1, LEAP2, ANGPT1, SBDS, ANXA6, PSMD11, MPO, IL10RB, GDF7, PDGFA, VDR, PDGFC, VEGFA, NENF, NRG1, IL6R, PF4, FCGR3B, TYK2, S100A13, MAP2K2, CXCL1, ERAP1, GREM2, AMH, ISG15, JAK2, EDN1, UNC93B1, PRKCQ, LCN8, LGMN, HRAS, STAT3, SEMG1, CD1A, KIR2DS4, IFNGR2, SEMA4B, IGF2, MAP2K1, IFNAR1, PLAU, CAT, TNFRSF9, LYZ, CXCL16, HSPA6, TNFRSF13B, PGLYRP1, BPHL, APOBEC3G, FAM3D, FCGR2B, IL24, IL6ST, NFKBIA, S100P, BMP4, TNFRSF1A, IL33R, CD8A, GDF15, CASP3, CLEC11A, SH3BP2, THRA, CRIM1, PRKCB, IL17D, IL18RAP, TANK, MAPK1, CCL28, TAPBP, IL17RA, CD209, ERAP2, CTSL, NRP2, ICAM1, CD320, LTF, CXCL9, TEK, PLXNC1, S100A10, NPPA, NFATC1, GRN, LEPR, ZYX, ACVRL1, TNFSF10, CD72, TLR1, IL15RA, TNFSF4, TNFRSF13C, IL10RA, EGF, CSF2RB, HGF, KL, KLRK1, LTA, CD86, IL7, IL27, PRDX1, ESM1, PSME1, BCL10, CD1D, CD79B, GMFG, SRC, TXLNA, IL17RB, PPARA, FLT4, MICB, TNF, PLXNA4, BPI, SPP1, TNFSF12, GZMB, MICA, PLCG1, FABP3, SH2D1B, NMB, EREG, BECN1, ITGB2, XCL1, CCL25, BMP6, S100A12, PDK1, FLT3, NR1D1, TPM2, SLPI, MSR1, FLT1, IL1RN, POMC, MAPK8, IDO1, LEP, SCGB3A1, PLXNB2, TNFRSF1B, FGFR1, FAS, GDF9, ILK, TNFRSF19, STAT1, TK2, BMPR2, PIK3R1, GPI, SFTPD, RBP5, ACVR2B, PRLR, VAV3, PPP3CA, VAV1, HSPA1B, TNFSF13B, MMP9, BMP8B, TNFRSF10B, LTBR, ICAM2, IL2RA, IL17RC, OAS1, TGFBR2, PLXNA1, HMGB1, CTSB, CSF1R, TEC, BACH2, PI3, TNFAIP3, FYN, TNFRSF10A, RETN, PIK3CA, IL32, CD4, PTK2B, ADM2, PDGFB, IL1RAP, GRB2, EPOR, GNLY, CCL8, PROK2, HMOX1, PDIA3, FGFRL1, PAK4, AKT2, NR3C2, S100A6, CD14, LYN, IL1R1, SHC2, ROBO1, C3, LGR4, FAM3B, IL12RB2, PLAUR, CR2, TYMP, APOD, IGF2R, SEMA4D, LCN2, THBS1, CD48, CDC42, CACYBP, KLRC1, PTPN11, PGLYRP2, PSMD4, INHBB, SYK, KIR2DL4, FABP6, SEMA6B, AGER, XCL2, RNASE3, FGFR4, PGF, PPIA, PRKCA, CXCL6, NCK2, CSK, PIK3CG, ENDOU, BID, TNFRSF10D, PLCG2, TIE1, WFIKKN1, CTSE, TG, S100A11, VIM, IGF1R, HCK, SEMA3A, PSMD5, SOS1, TLR4, JUND, A2M, TNFRSF14, TNFRSF4, FASLG, CSRP1, SEMA6C, NCK1, PTGDS, CTSS, KIR2DL3

Column: 41598_2025_21754_MOESM3_ESM.xlsx-Table_S11-Unnamed_2; 41598_2025_21754_MOESM3_ESM.xlsx-Table_S11-Unnamed_4
Genes (414): DHX58, GZMB, PDGFC, S100A10, NR3C2, S100P, S100A13, PSMD11, PRDX1, CTSG, NR1D1, HMGB1, SEMA3C, CTSE, A2M, CD320, FAM3B, CLEC11A, CELA1, SOS1, SH3BP2, INSR, CTSL, TNFSF10, IFNLR1, TANK, TYMP, CHGB, ISG15, TNFSF12, CD1A, TLR2, SEMA4D, SBDS, VIM, IL6ST, IL23R, POMC, MSR1, TNFRSF19, UTS2B, LGR4, NRP2, PIK3CG, LEPR, PLXNB2, NDRG1, HRAS, INHBB, FAS, IL6R, BPHL, IFNGR1, SEMA6B, GRN, TIE1, NEO1, IL16, ERAP1, CD3G, ADM, SHC2, CSK, APOD, FGFRL1, CSF3R, BECN1, ERAP2, KIR2DS4, PSMD5, IL33R, CD72, TGFB3, SH2D1B, MAPK1, VCAM1, GNAI1, TNFRSF14, EDN3, CD209, PLAUR, VAV3, GPI, PLCG1, CXCL10, IL27, GREM2, NFKBIA, ILK, TAPBP, IL17RB, MMP9, COLEC12, CD244, PGF, PF4, GDF9, PGLYRP1, FCGR2B, BID, TEK, ENG, DCK, HGF, FABP6, PIK3R1, TK2, MPO, UNC93B1, IFNAR1, APOM, CCL4L2, IL7R, C3, FAM3D, TNFSF4, IL17RC, KIR3DL2, EDN1, TLR3, CACYBP, RBP5, IL18R1, STAT3, TNFRSF18, EREG, HMOX1, NRP1, TNFSF13B, FCGR3B, FGFR1, GRAP2, HDGF, ITGB2, ANXA6, LCN8, PPARA, HSP90AA1, PTGDS, ESM1, TNFRSF21, PDGFB, PLXNA1, ELANE, CR2, TNFAIP3, HLA-DQA2, PLXNC1, BMP4, HCK, JAK2, XCL1, FLT1, PTGS2, VDR, AKT1, CBL, IFNL1, MANF, IL15, RIGI, TEC, LEAP2, FURIN, PLTP, CXCL6, C5, PSME1, TAPBPL, FCGR3A, NRG1, KLRC3, PGLYRP2, SPP1, NCK1, CSF1R, UTS2, NENF, TNFRSF1A, PTPN11, ACVRL1, FYN, PRLR, TNFRSF4, CAT, PLXNA4, PROC, BPI, SEMG1, BMPR2, PLXND1, PRKCA, SRC, PPP3CA, PROK2, CDH1, GDF15, OAS1, FLT4, PRKCQ, ICAM1, IL18RAP, ADM2, SYK, MIF, CD48, PAK4, BMP6, IDO1, CHIT1, PRTN3, CCL3L1, TFRC, RETN, PTK2B, RBP7, CCL23, MX1, S100A6, LYZ, LTB, PTK2, AGRP, GMFG, CXCL5, PLCG2, TNFRSF10B, IL1R1, CCL3, FGFR2, CTSB, PDIA3, IL10RB, IL17D, RAC2, SEMA4A, FGFR4, FGF2, TGFBR2, CD79B, WFIKKN1, KLRK1, ENDOU, PDCD1, LGMN, CCL3L3, TNFRSF1B, SLPI, GSK3B, KIR3DL1, FABP3, ANGPT1, IL10RA, IL27RA, NCK2, LILRB3, NMB, XCL2, CD247, IRF3, TNFSF14, CRIM1, IFNGR2, KIR2DL4, LYN, IL2RA, RNASE3, LTBP4, STAT1, IGF1R, MAP2K2, IL12RB2, MAP2K1, GDF7, BACH2, PRKCB, IL24, PDGFA, TNFRSF17, MAPK3, CXCL16, APOBEC3G, MAPK8, IL11RA, SCGB3A1, HSPA5, JUN, AMH, AGER, PI3, VEGFB, S100A9, LCN2, LTA, NAMPT, TPM2, S100A12, CTLA4, CCL5, BCL10, PLAU, SECTM1, FASLG, TNFRSF10D, BMP8B, SEMA3A, NCR3, MARCO, HSPA1L, IL1RN, PF4V1, ROBO3, KLKB1, IGF2, KLRC1, CD86, TXLNA, TGFBR3, PSMD4, CCL28, THBS1, KL, TGFB2, VEGFA, MICA, CD8A, SHC1, CCL25, TNFRSF10A, LTF, GRB2, TNFSF8, TYK2, ACVR2B, PDGFD, CSF2RB, SEMA6A, GNLY, CCL8, ROBO1, EPOR, IL2RB, IL21R, HSPA6, ARRB1, CD4, IL12RB1, CXCL1, IL1R2, NCR1, CXCL9, C8G, AKT2, RNASE2, ZAP70, TNFRSF9, NODAL, PIK3CA, IL15RA, HLA-G, HBEGF, THRA, TNF, ZYX, NFATC1, SFTPD, TLR4, CSRP1, IL17RA, SEMA6C, IGF2R, ICAM2, TNFRSF13B, VAV1, IL1RAP, TNFRSF13C, LEP, FGR, CDC42, EGF, PPIA, CTSS, MPL, IL32, LANCL1, NPPA, FLT3, CD81, CASP3, SEMA4B, PDK1, HSPA1B, CRABP2, BMP1, MICB, TLR1, CD1D, KIR2DL3, GBP2, CCL4L1, JUND, LTBR, S100A11, CD14, PPP3R1, MAPK14, IL7, SEMA5A, TBK1, NR1D2, TG, RAF1, CANX, NFKB1
